Paper: PMC8921194
Source: Rummagene, which extracts columns of genes from supplementary tables. Genes are given as human symbols even where the study used another organism, and not in the table's order.

Column: 41525_2022_288_MOESM2_ESM.xlsx-SpTable_4_RegSnvs_CMP_genes-Supplementary_Table_4_High-risk_and_candidate_regulatory_SNVs_in_regulatory_elements_of_cardiomyopathy_genes_n_209_cases
Caption: sarcomere genes, a significant enrichment compared to other gene categories (p = 3.99 × **1**)  Supplementary Tables
Genes (17): BRAF DSP MYOZ2 TGFB3 PRKAG2 LARGE1 DSC2 SOS1 TCAP JPH2 VCL EYA4 NEXN DTNA LAMP2 FKTN DSG2

Column: 41525_2022_288_MOESM2_ESM.xlsx-SpTable_7_CMP_genes_and_tiers-Unnamed_1
Caption: sarcomere genes, a significant enrichment compared to other gene categories (p = 3.99 × **1**)  Supplementary Tables
Genes (84): MYH6 BRAF DSG2 DES SLC22A5 PKP2 LAMP2 MAP2K2 CHRM2 FKTN DTNA EMD PLN FHL2 RYR2 HRAS HCN4 RIT1 DSC2 TTR CRYAB LMNA FLNC PRDM16 TNNT2 MYL3 SOS1 ACTC1 PLEKHM2 TCAP CALR3 TNNI3 JUP CAV3 SCN5A TTN NEXN NF1 CBL TMEM70 SLC25A4 GATAD1 KRAS TMEM43 LDB3 JPH2 SHOC2 LAMA4 TNNC1 DOLK CASQ2 NEBL BAG3 MYBPC3 TPM1 CTNNA3 EYA4 VCL MYPN RBM20 PDLIM3 FHL1 MAP2K1 MYLK2 FKRP SGCD ABCC9 ANKRD1 DMD TGFB3 MYOM1 MYOZ2 ALPK3 RAF1 DSP PRKAG2 CSRP3 NRAS RRAS ILK PTPN11 MYH7 MYL2 ACTN2

Column: 41525_2022_288_MOESM2_ESM.xlsx-SpTable_8_CMP_gene_reg_regions-Supplementary_Table_8_Regulatory_regions_associated_with_84_CMP_genes_plus_LARGE1
Caption: sarcomere genes, a significant enrichment compared to other gene categories (p = 3.99 × **1**)  Supplementary Tables
Genes (84): NRAS DMD VCL CRYAB MAP2K1 MAP2K2 GATAD1 EYA4 FLNC TNNT2 DSG2 ALPK3 JUP TMEM70 LARGE1 MYBPC3 SLC22A5 TPM1 RBM20 MYH6 RYR2 FKTN ACTN2 NF1 HCN4 SOS1 TNNC1 PLN PTPN11 DSC2 CTNNA3 CAV3 DSP KRAS TTR CALR3 SHOC2 TMEM43 LDB3 ANKRD1 TTN LAMA4 MYH7 CSRP3 MYOM1 ABCC9 CBL TCAP NEBL MYPN RAF1 CASQ2 EMD HRAS PRDM16 FHL1 JPH2 SLC25A4 PLEKHM2 MYOZ2 PRKAG2 LMNA TGFB3 CHRM2 SCN5A ILK FHL2 RRAS LAMP2 NEXN MYL3 DES PKP2 ACTC1 DTNA BAG3 FKRP PDLIM3 BRAF RIT1 TNNI3 MYLK2 MYL2 SGCD

Column: 41525_2022_288_MOESM2_ESM.xlsx-SpTable_9_Myocard_RNAseq-Supplementary_Table_9_Normalized_RNAseq_data_for_genes_with_high-risk_CNVs_LoF_and_regulatory_variants; 41525_2022_288_MOESM2_ESM.xlsx-SpTable_9_Myocard_RNAseq-Unnamed_1
Caption: sarcomere genes, a significant enrichment compared to other gene categories (p = 3.99 × **1**)  Supplementary Tables
Genes (12): FKTN NRAP JPH2 PRKAG2 BRAF DSC2 MYBPC3 CTNNA3 DSP NEXN FLNC TGFB3

Column: 41525_2022_288_MOESM2_ESM.xlsx-SpTable_10_Primer_Pairs-Unnamed_3
Caption: sarcomere genes, a significant enrichment compared to other gene categories (p = 3.99 × **1**)  Supplementary Tables
Genes (7): PRKAG2 BRAF TGFB3 GAPDH NRAP DSP FKTN
